Paper: PMC9296038
Source: Rummagene, which extracts columns of genes from supplementary tables. Genes are given as human symbols even where the study used another organism, and not in the table's order.

Column: JOA-241-447.nxml--Vertebra; JOA-241-447-s001.docx-0-vertebra
Caption: vertebrae separately and together, the transverse foramina and corresponding arteries are significantly correlated for C**2**  Pearson correlation coefficient (r) and coefficients (intercept and slope) computed by applying a linear regression model to the cross‐sectional areas of the cervical (C) vertebrae. Each vertebra and each side are considered independently. The coefficients for each vertebra when considering the mean values of both sides are also providedC1LeftBoth sidesC2C3C4C5C6
Genes (5): C3, C6, C4A, C5, C2
